Paper: PMC3217937 (part 14 of 20)
Source: Rummagene, which extracts columns of genes from supplementary tables. Genes are given as human symbols even where the study used another organism, and not in the table's order.

Column: 1756-0500-4-471-S5.XLS-sourceBatch660110-Lung_adenocarcinoma_differentiation_Beer_D_G_et_al
Caption: In the total of 7**5**  Additional file 5Table S4. 72 differentially expressed gene sets  Click here for file
Genes (1351): A2M AADAC AAMP ABCA2 ABCA3 ABI2 ABLIM1 ABO ABR ACAA1 ACADL ACAP1 ACE ACHE ACKR1 ACKR3 ACLY ACOT7 ACP2 ACSM3 ACTG1 ACTL8 ACTN1 ACTR1A ADA ADCYAP1 ADD1 ADH1B ADH7 ADIRF ADRA1D ADRB2 ADRB3 ADSL AGER AGFG1 AGPAT2 AGPS AHCY AIF1 AIMP1 AIMP2 AK1 AK4 AKAP1 AKT3 ALDH18A1 ALDH1A1 ALDH1B1 ALDH2 ALDH5A1 ALDH7A1 ALDH9A1 ALG3 ALOX5AP ALPL AMD1 AMT AMY2B ANGPT1 ANP32A ANP32B ANXA4 ANXA7 AOC3 AP2M1 AP2S1 APBB1 APEX1 APLP2 APOC3 APOD APOE APPBP2 AQP1 AQP2 AQP4 ARAF ARFIP2 ARHGAP45 ARHGAP5 ARHGDIA ARHGDIB ARHGEF1 ARHGEF16 ARHGEF7 ARL1 ARPC1B ARSD ASCL1 ASGR2 ASMT ASNS ATF1 ATIC ATP13A3 ATP1A3 ATP1B1 ATP1B3 ATP2A2 ATP5F1B ATP5F1C ATP5MC3 ATP5PB ATP5PF ATP5PO ATP6V0A1 ATP6V0B ATP6V1C1 ATP6V1F ATP7A ATR ATRX ATXN2 AVPR1B AZGP1 BAK1 BCAM BCAT2 BCL2A1 BCR BET1 BLM BNIP3 BRAF BST1 BST2 BTG2 BTN3A2 BYSL C1D C1QB C1QBP C3AR1 C4BPA C5AR1 C7 CA4 CA7 CACNA1A CACNA1B CACNA1D CACNB1 CACNG1 CAD CALB1 CALCOCO2 CALD1 CALML3 CAPZA1 CASP10 CASP4 CAT CCDC6 CCL17 CCL4 CCNA2 CCNB1 CCND2 CCNE1 CCR1 CCR6 CCR7 CCT3 CCT4 CCT5 CCT6A CCT7 CCT8 CD14 CD151 CD163 CD19 CD22 CD302 CD34 CD36 CD59 CD63 CD74 CD81 CD86 CDA CDC123 CDC20 CDC27 CDC6 CDC7 CDH15 CDK1 CDK13 CDK4 CDKN2A CDKN3 CDO1 CEACAM1 CEACAM5 CEACAM6 CEBPG CEBPZ CENPA CENPE CENPF CES2 CFAP410 CFD CFTR CHAF1A CHKB CHN1 CHRNA3 CIRBP CKAP4 CKAP5 CKS1B CKS2 CLCN1 CLCNKA CLCNKB CLDN10 CLEC10A CLEC2B CLEC3B CLIP1 CLNS1A CLP1 CLU CNGA1 COL11A1 COL14A1 COL15A1 COL16A1 COL1A1 COL1A2 COL3A1 COL4A1 COL4A2 COL4A5 COL5A1 COL5A2 COL6A2 COL6A3 COL9A2 COMP COPB2 COPS5 COPS8 COX5A COX5B COX6A1 COX6C COX7A1 COX7A2 COX7B CPA3 CPD CPE CPS1 CRABP2 CRAT CREM CRIP2 CRISP2 CRY1 CRYAB CRYM CSDC2 CSE1L CSF1R CSN2 CSNK1D CSNK1E CSRP3 CST3 CSTF1 CTH CTPS1 CTRC CTSA CTSC CTSD CTSE CTSG CTSH CTSK CTSL CTSO CTSS CUL2 CX3CR1 CXCL10 CXCL8 CXCL9 CXCR3 CYB5A CYB5R3 CYC1 CYCS CYP1B1 CYP27A1 CYP2A6 CYP4B1 CYP51A1 CYTIP DAD1 DAP3 DAPK1 DARS1 DBP DBT DCAF8 DCTN1 DDB2 DDR1 DDX1 DDX10 DDX18 DDX39A DEK DENND2B DGCR6 DGKA DGUOK DHCR24 DHPS DLAT DLG1 DLGAP1 DLGAP5 DLX2 DNAJA1 DNMT1 DPEP1 DPM1 DPP4 DPYSL2 DPYSL3 DR1 DRD1 DRD2 DSG2 DTYMK DUSP5 DUT DYNLL1 E2F3 E2F5 EBNA1BP2 EDN3 EED EFNA3 EFNB1 EGR1 EIF1 EIF2B2 EIF2S1 EIF2S2 EIF3A EIF3F EIF3I EIF4A1 EIF4A3 EIF4B EIF4G1 ELANE ELK4 ELN ELOC EMG1 EMP2 ENG ENO1 ENPP1 ENPP2 ENTREP1 EPHA2 EPRS1 ERBB3 ERCC4 ERCC8 ESM1 ESPL1 ETF1 ETFA EVX1 EXOC5 EXOSC2 EXOSC7 EYA1 EYA2 EZH2 EZR FAM50A FAP FBL FBP1 FCAR FCER1A FCER1G FCGR1A FCGR2A FCGR3B FCGRT FECH FEZ1 FGD1 FGF8 FGFR2 FGFR3 FGFR4 FHL1 FKBP1A FKBP2 FKBP5 FKBP8 FLAD1 FLNB FMO2 FMO3 FMO5 FN1 FOLR1 FOS FOSB FOXF1 FOXF2 FOXM1 FOXO4 FRY FSCN1 FSHB FST FUBP1 FUCA1 FURIN FUT2 FUT3 FUT6 FUT8 FXR1 FXYD3 G6PD GAPDH GART GAS6 GATM GBP1 GBP2 GCA GCH1 GCLC GCLM GCSH GDF10 GDF15 GET3 GGH GHR GINS1 GIT2 GJA1 GJB1 GJB2 GK GLRX GMFB GNA13 GNAI3 GNAQ GNRH1 GOT1 GPC3 GPD1L GPD2 GPI GPLD1 GPNMB GPR143 GPSM2 GPSM3 GPX3 GRK6 GRM4 GRSF1 GSN GSPT1 GSS GSTO1 GTF2A2 GTF2E1 GTF2E2 GZMM H1-0 H1-4 H2AX H2AZ1 H3C10 H4C2 H4C3 HADH HAS3 HBZ HCCS HCFC1 HDAC2 HERPUD1 HIF1A HIVEP1 HLA-A HLA-DMA HLA-DPB1 HLA-DQA1 HLA-DQB1 HLA-E HLF HLTF HMGA1 HMGB2 HMGCS2 HMGN3 HMGN4 HMMR HMOX2 HNF1A HNMT HNRNPA1 HNRNPA2B1 HNRNPC HNRNPU HOXA1 HOXD3 HPGD HPRT1 HPS1 HSD17B1 HSD17B2 HSD17B8 HSF1 HSP90AA1 HSP90B1 HSPA1A HSPA4 HSPA9 HSPD1 HSPE1 HSPG2 HTN3 HTR1B HTR1E HTRA1 HTT HYAL2 IARS1 ICAM2 ICAM3 IDE IDH2 IDO1 IDUA IFI16 IFI30 IFITM2 IFNA16 IFNA2 IFNAR1 IGFBP3 IGFBP4 IGFBP5 IGLL1 IGLL5 IL10 IL12RB2 IL13RA2 IL2RA IL6 IL7 ILF2 ILF3 ILK IMMT INHBA INPP4A INPP5D INPP5J IP6K1 IPO5 IQGAP1 IQGAP2 IRAK1 IRS1 ITGA3 ITGA5 ITGA7 ITGA8 ITGA9 ITGAE ITGAM ITGAV ITGB1 ITGB2 ITGB5 ITGB6 ITIH1 ITPK1 ITPKB JADE2 JAK3 JCHAIN JUNB JUND KANK1 KARS1 KAT6A KCNJ15 KCNJ4 KCNQ1 KCTD2 KDR KEAP1 KHDRBS1 KHSRP KIAA0513 KIF11 KIF14 KIF23 KIF2A KIF2C KISS1 KLF5 KLK1 KLK7 KNTC1 KPNA1 KPNA2 KPNA4 KPNB1 KRR1 KRT10 KRT13 KRT4 KYNU L1CAM LAGE3 LAMA2 LAMB1 LAMP2 LBR LCN1 LCN2 LCP2 LDHA LDLR LGALS1 LGALS3BP LGALS4 LGALS9 LHFPL2 LILRA2 LILRB4 LMF2 LMNA LMNB1 LMNB2 LMOD1 LOX LOXL2 LPGAT1 LPL LRP8 LRPPRC LRRC23 LRRC41 LSM1 LSP1 LTB4R LTBP2 LTBR LTC4S LUM LY6E LYN MAD2L1 MADD MAL MAN1A1 MAN2C1 MANF MAOB MAP2K1 MAPK4 MAPKAPK2 MAPRE1 MARCKS MATK MBP MC4R MCAM MCFD2 MCM2 MCM3 MCM4 MCM6 MCM7 MDH1 MELK MEST MFAP2 MFAP4 MFAP5 MGLL MGP MGST2 MIA MIA3 MICB MIF MKI67 MKNK1 MLF1 MLH1 MLLT11 MLLT3 MLN MMD MMP1 MMP12 MMP14 MMP15 MMP7 MMP9 MNAT1 MOBP MPO MPST MRPL19 MRPL3 MRPL58 MS4A2 MSH6 MST1R MSX1 MSX2 MT1A MTHFD1 MTHFD2 MUC1 MUC5AC MUTYH MVP MYBL2 MYC MYCBP MYH11 MYL6B MYO1C N4BP2L2 NAAA NAE1 NAGA NAGLU NAMPT NAP1L3 NASP NBL1 NBR1 NCAPD2 NCAPH NCBP2 NCK1 NCOA1 NDUFA12 NDUFA9 NDUFS1 NDUFS8 NEDD8 NEDD9 NEK2 NELL2 NFIC NFKB1 NID2 NKRF NME1 NMT1 NOLC1 NPC2 NR1H2 NR3C2 NR4A1 NR5A1 NRAS NRCAM NRIP1 NUDT1 NUP153 NUP205 NUP214 NUP62 NUP88 NUP93 OCLN OCRL OLFM1 OPRD1 OR3A2 OVOL3 P2RY10 P2RY6 P3H4 P4HA1 P4HB PABPC1 PABPC4 PAFAH1B2 PAICS PAK2 PALM PARP1 PAX8 PCBP1 PCBP2 PCCB PCDH1 PCLAF PCMT1 PCNA PCOLCE PDGFRA PDGFRL PDHA1 PDIA6 PDK2 PDXDC1 PDXK PDYN PDZK1IP1 PECAM1 PFDN5 PFKP PFN2 PGAM1 PGC PGD PGK1 PHKA1 PHKA2 PIAS1 PIGR PIK3CD PIK3R3 PIM1 PIP5K1B PKD1 PKD2 PKP2 PLA2G1B PLA2G2A PLA2G7 PLAAT3 PLAU PLAUR PLCB2 PLCB4 PLCD1 PLCG2 PLEK PLIN2 PLK3 PLK4 PLOD2 PLPP3 PLXNB1 PMP22 PNLIPRP1 PNLIPRP2 PNN PNO1 PNP PNPLA4 POLR2F POLR2G POLR2H POLR2J POLR2K POLR2L POSTN POU2AF1 POU2F2 PPARD PPAT PPIA PPIF PPM1F PPP1CC PPP2R5A PPP3CB PPT1 PPT2 PPY PRDM2 PRDX1 PRDX3 PRDX4 PRG2 PRIM1 PRKACA PRKACG PRKCD PRKDC PRKX PRMT5 PRPF18 PRSS8 PSG7 PSMA1 PSMA2 PSMA3 PSMA4 PSMA5 PSMA6 PSMB2 PSMB4 PSMB5 PSMB7 PSMB8 PSMB9 PSMC1 PSMC2 PSMC6 PSMD1 PSMD11 PSMD14 PSMD2 PSMD6 PSME2 PSME4 PTCH1 PTEN PTGDS PTGER2 PTGER3 PTGES3 PTGIR PTGR1 PTN PTP4A1 PTPN11 PTPN12 PTPN3 PTPN4 PTPN6 PTPRK PTPRN PTPRN2 PTPRS PTS PUF60 PUM2 PUM3 PURA PVALB PWP1 PWP2 PYCR1 PYGB PYGL PZP QPCT QSOX1 R3HDM1 RAB1A RAB21 RAB27B RAB31 RAB40AL RAB40B RAB5IF RAB6A RAB7A RAB8A RABGGTA RABGGTB RAD21 RAD23B RAD54L RAE1 RANBP1 RAP1GAP RAPGEF3 RAPGEF5 RARA RARRES2 RARS1 RASSF7 RB1 RB1CC1 RBBP7 RBM42 RBMS2 RBPMS RCAN1 RCAN2 RCN1 RCN2 RDX RECQL REEP5 REL RFC2 RFC3 RFC4 RFTN1 RGN RGS1 RGS19 RHEB RIDA RIF1 RNASE1 RNASE4 RNASE6 RND3 RNF10 RNF103 RNF2 RNF4 RNH1 ROR1 ROS1 RPA3 RPIA RPL14 RPL17 RPL18 RPL27 RPL29 RPL31 RPL32 RPL35A RPL4 RPL6 RPL7 RPL7L1 RPL8 RPLP0 RPLP2 RPP30 RPP38 RPS11 RPS17 RPS19 RPS2 RPS27A RPS28 RPS5 RPS6KB1 RPS7 RPS9 RPSA RRP1B RRS1 RSU1 RTCA S100A8 S100A9 SALL2 SATB1 SCG5 SCGB1A1 SCN7A SCNN1A SCNN1B SCTR SDC1 SDC4 SDHA SEC13 SEC23A SEC23B SEC61B SECISBP2L SELENBP1 SELENOW SELP SERPINB1 SERPINB6 SERPINE1 SERPINF1 SERPINH1 SERPINI1 SFTPA1 SFTPA2 SFTPC SHB SHC3 SIM2 SIX1 SKAP1 SKP2 SLBP SLC12A4 SLC15A2 SLC16A1 SLC18A2 SLC1A1 SLC20A1 SLC25A13 SLC25A3 SLC25A5 SLC2A1 SLC2A3 SLC30A3 SLC31A2 SLC33A1 SLC35A1 SLC35A2 SLC39A6 SLC5A2 SLC7A5 SLC9A1 SLPI SMAD6 SMARCB1 SMARCC1 SMARCD1 SMC1A SMPD1 SMYD5 SNAPC1 SNAPC2 SNRNP27 SNRPA SNRPA1 SNRPB SNRPC SNRPD1 SNRPD2 SNRPE SNRPF SNRPG SNW1 SOD2 SOD3 SORL1 SOX3 SOX6 SOX9 SP110 SPARC SPARCL1 SPEG SPIB SPIDR SPINK1 SPP1 SPTBN1 SREBF2 SRGN SRM SRP54 SRPK1 SRSF2 SRSF9 SSBP1 SSR1 SSRP1 SSTR3 STAB1 STAM STAT1 STAT3 STC1 STIL STIM1 STOM STRN3 STXBP1 SULT1C2 SULT2A1 SUMO3 SURF1 SUSD6 SUZ12 TACSTD2 TAF1A TAF1B TAF4 TAF5 TAF6 TAF9 TAGLN2 TAL1 TAP1 TARS1 TBC1D5 TBX2 TBX5 TCOF1 TCP1 TCTA TDG TDO2 TEAD4 TFAM TFF2 TFF3 TFPI2 TFRC TGFB1 TGFBI TGFBR2 TGFBR3 TGIF1 THBD THBS1 THBS2 THOC1 THOP1 THPO THY1 TIA1 TIAL1 TIMM17A TIMP3 TK1 TLE5 TLR1 TLX1 TM4SF4 TMED2 TMEM94 TMPO TMSB10 TMSB4X TNFAIP6 TNFRSF14 TNFRSF1A TNFRSF9 TNFSF10 TNK2 TNNC1 TNXB TOB1 TOB2 TOP1 TOP2A TOPBP1 TP53BP1 TPT1 TRA2B TRAF4 TRAIP TRIM15 TRIM28 TRIM32 TRIM38 TRIP12 TRIP13 TROAP TSC2 TSC22D3 TSFM TSN TSPAN3 TSPAN8 TSPO TST TTC1 TTC9 TTK TUB TUBB TUBB3 TWF1 TWIST1 TXK TXN2 TXNDC9 TXNIP TXNRD1 TYMS UBA7 UBE2A UBE2C UBE2D2 UBE2G1 UBE2K UBE2L3 UBE2N UBE2S UBE2V2 UBE4A UBXN2B UCHL1 UCHL3 UCK2 UCP2 UFD1 UFM1 UGCG UGP2 UGT2B15 UMPS UNG UQCRB UQCRC1 UQCRFS1 UQCRH USF1 USF2 USP11 USP14 USP4 VBP1 VCAM1 VCAN VDAC1 VDAC2 VDR VEGFA VEGFC VRK1 VRK2 VWF WASHC5 WFDC2 WIPF2 XK XPC XPO1 YARS1 YBX1 YES1 YIF1A YJU2B YLPM1 YWHAB YWHAQ ZBTB16 ZFP36L2 ZFX ZMYM3 ZMYND8 ZNF211 ZNF22 ZNF239 ZNF266 ZNF91 ZNHIT3 ZP2 ZXDA

Column: 1756-0500-4-471-S5.XLS-sourceBatch660110-Lung_adenocarcinoma_vs_normal_Beer_D_G_et_al
Caption: In the total of 7**5**  Additional file 5Table S4. 72 differentially expressed gene sets  Click here for file
Genes (1682): A2M AADAC AARS1 ABCA3 ABCB1 ABCC1 ABCC2 ABCC8 ABCD2 ABCE1 ABCG1 ABI2 ACAA2 ACADL ACADS ACAP1 ACAP2 ACAT1 ACHE ACKR1 ACO2 ACOX1 ACP5 ACR ACSL1 ACTA2 ACTB ACTG1 ACTG2 ACTR1B ACVR1B ACY1 ADAM15 ADAM17 ADAM8 ADARB1 ADCY7 ADD2 ADGRE1 ADH1B ADH4 ADH5 ADIRF ADORA2B ADRA1A ADRB2 ADRM1 AFF1 AGER AGTR1 AGTR2 AGXT AHCY AHNAK AIF1 AIMP1 AK1 AK4 AKAP12 AKR1A1 AKT3 ALAD ALAS2 ALDH18A1 ALDH1A1 ALDH1B1 ALDH2 ALDH3B1 ALDH5A1 ALDH7A1 ALDOA ALG13 ALK ALOX5 ALOX5AP ALPL AMELX AMH ANGPT1 ANK3 ANKRD46 ANKS1A ANOS1 ANPEP ANXA1 ANXA3 ANXA4 ANXA5 ANXA6 ANXA8L1 AOC3 AOX1 APBA2 APC APEX1 APOBEC1 APOBEC3B APOC1 APP APPBP2 AQP1 AQP2 AQP4 ARC ARCN1 ARF1 ARF3 ARFIP1 ARHGAP25 ARHGAP35 ARHGDIB ARHGEF16 ARHGEF5 ARHGEF6 ARID5A ARPC2 ARSA ARSD ARSL ART4 ASAH1 ASIP ASPA ATF3 ATIC ATN1 ATP1B3 ATP2A2 ATP2B1 ATP2B4 ATP4A ATP5F1B ATP5MC3 ATP5PO ATP6V0D1 ATP6V1B2 ATP6V1E1 ATXN1 AVL9 B2M B4GALT1 BAAT BAG6 BAK1 BAP1 BCHE BCKDHB BCL2 BCL2A1 BCL2L1 BCL2L2 BCL7A BCLAF1 BCR BDH1 BGN BHMT BICRAL BIK BIN1 BMERB1 BMP1 BMP5 BMP7 BMX BNIP1 BNIP2 BRCA2 BRD2 BRF1 BST1 BTG1 BTG2 BTK BTN3A1 BTN3A2 BUD31 C1QB C1QBP C5AR1 C7 CA1 CA2 CA3 CA4 CACNA1A CACNB3 CAD CALB2 CALCA CALCB CALCOCO2 CALCRL CALD1 CALM2 CALML3 CAMK1 CAMK2D CAMLG CANX CAPZA2 CASP1 CASP5 CASP8 CAT CAV1 CAV2 CBL CBS CBX1 CCDC85B CCL17 CCL21 CCL4 CCL5 CCN1 CCNA2 CCNB1 CCND2 CCNE1 CCNI CCNO CCR1 CCR2 CCRL2 CCSER2 CCT3 CCT5 CCT6A CD101 CD1C CD300C CD302 CD33 CD34 CD36 CD37 CD47 CD48 CD52 CD53 CD55 CD58 CD59 CD69 CD81 CD83 CD86 CD93 CDC123 CDC20 CDC25C CDC37 CDC42EP1 CDC6 CDC7 CDH1 CDH12 CDH13 CDH15 CDH17 CDH5 CDK1 CDK13 CDK16 CDK2 CDK4 CDK7 CDKN1A CDKN1C CDKN2A CDKN3 CDO1 CDR2L CEACAM1 CEACAM4 CEACAM5 CEBPD CELF2 CENPA CENPF CES1 CFB CFD CFHR4 CFP CFTR CHAF1A CHERP CHI3L2 CHML CHN1 CHRM4 CHRNA5 CHRNB3 CIB1 CIITA CIMAP1B CIRBP CKAP5 CKS1B CLC CLCN7 CLCNKB CLDN10 CLDN5 CLEC10A CLEC2B CLEC3B CLIC1 CLK2 CLU CNGA1 CNGB1 CNN1 CNN3 CNP CNR1 COG2 COIL COL10A1 COL11A1 COL13A1 COL14A1 COL16A1 COL18A1 COL1A1 COL4A1 COL4A3 COL4A4 COL5A1 COL5A2 COMP COMT COPA COPB1 COPS6 CORO1A COX5A COX6B1 COX7A1 COX8A CP CPA3 CPB2 CPN1 CPOX CPSF1 CPZ CRABP1 CREB1 CREM CRIP1 CRYAB CRYBB1 CSE1L CSF3 CSF3R CSNK1D CSNK2A1 CSNK2B CSPG4 CSRP1 CSTA CSTB CSTF2 CTNNA2 CTNND1 CTSG CTSH CTSO CUL4B CUL5 CX3CR1 CXADR CXCL12 CXCL2 CXCL6 CXCR1 CXCR2 CXCR3 CYB5A CYB5R3 CYBB CYC1 CYLC1 CYP11A1 CYP11B1 CYP24A1 CYP27A1 CYP2D6 CYP2E1 CYP2J2 CYP3A4 CYP4A11 CYP4B1 CYP51A1 CYTIP DAB2 DAP DAP3 DBI DBT DCAF7 DCC DCLRE1A DCT DCTN1 DCUN1D4 DDOST DDR1 DDR2 DDX39A DDX39B DDX6 DEFA6 DEK DES DFFA DGKA DGKE DGUOK DHCR24 DHPS DHX34 DLAT DLG4 DLGAP5 DMD DNAH8 DNAJB1 DNAJC2 DNASE1L3 DNMT1 DOCK1 DPT DPYD DPYSL2 DPYSL3 DRD1 DRD4 DSC2 DSC3 DSG2 DSTN DTYMK DUSP1 DUSP4 DUSP8 DUSP9 DVL1 DVL3 DYNLT3 DYRK1A DYRK2 E2F1 E2F4 E2F5 ECHS1 ECI1 EDEM1 EDN1 EDNRA EDNRB EEF1A1 EEF1A2 EEF1G EFEMP1 EFNA3 EFNA5 EGR1 EGR2 EGR3 EHMT2 EIF3B EIF3I EIF4A3 EIF5 ELANE ELF1 ELF3 ELK1 ELL2 ELMO1 ELN EML1 EMP1 EMP2 EMP3 EN2 ENG ENO1 ENPP2 ENTREP1 EPAS1 EPCAM EPHA1 EPHA5 EPHB4 EPRS1 EPS15 ERBB3 ERCC1 ERCC2 ERCC3 ERCC4 ERF ERG ESD ESRRA ETF1 ETS1 ETV1 ETV3 ETV4 ETV5 ETV6 EVI2B EWSR1 EXTL2 EYA1 F10 F13A1 F5 F7 F8 FABP4 FABP5 FAM193A FAM53B FAP FAS FASLG FASTK FBLN2 FBP1 FCER1A FCER1G FCGR3B FCN1 FERMT2 FEZ1 FGA FGB FGF2 FGF3 FGF7 FGF9 FGFR2 FGFR4 FGL2 FGR FHL1 FHL2 FIG4 FILIP1L FKBP4 FLAD1 FLI1 FMO2 FMO3 FNTB FOLH1 FOLR1 FOLR2 FOLR3 FOS FOSB FOSL2 FOXA1 FOXE1 FOXF1 FOXF2 FOXM1 FOXO1 FPR2 FRY FUBP1 FUS FUT3 FUT8 FYN G0S2 G3BP1 GABRA5 GAD1 GAGE1 GALC GALNT3 GALT GAPDH GART GAS1 GAS6 GATA2 GATA3 GATA6 GATAD1 GBX1 GCA GCHFR GCLC GCLM GCNT1 GDF10 GFER GFI1 GFPT1 GFUS GGCX GHR GINS1 GIT2 GJA1 GJA4 GJB2 GK2 GLDC GLI1 GLIPR1 GLP1R GLRA2 GLRB GLRX GLUD1 GLUL GML GNAQ GNAS GNAZ GNB1 GNG11 GNGT1 GNL1 GNLY GOT2 GP1BB GPA33 GPC3 GPD1L GPD2 GPER1 GPI GPKOW GPM6A GPM6B GPR162 GPR17 GPR183 GPR37 GPS1 GPS2 GPSM3 GPX2 GPX3 GRB7 GRIA1 GRIN1 GRIN2B GRIN2C GRK2 GRK4 GRK5 GRM5 GRM7 GSN GSTO1 GSTP1 GTF2H4 GTF3C1 GTF3C2 GTPBP1 GUCA2B GUCY1A1 GUCY2C GUSB GYPC GZMH H1-2 H2AC11 H2AC8 H2BC21 H2BC9 H3-3B H3C10 H4C7 HABP2 HAPLN1 HARS2 HAS1 HBEGF HCCS HCFC1 HCK HCLS1 HDAC1 HDC HDLBP HERC1 HFE HGF HHEX HIC1 HK3 HLA-DPA1 HLA-DPB1 HLA-DRA HLA-E HLF HLX HMGA1 HMGN1 HMGN3 HNRNPD HNRNPF HNRNPK HNRNPU HOXA4 HOXA5 HOXA9 HOXB13 HOXB5 HPGD HPRT1 HPX HSD11B1 HSD17B3 HSD17B4 HSP90AB1 HSPA5 HSPB2 HSPB3 HSPD1 HTR3A HTR6 HTR7 HTT HYAL1 HYAL2 HYAL3 HYOU1 ICAM2 ID1 ID3 ID4 IDE IDH2 IDH3A IDI1 IER2 IFI30 IFIT1 IFIT2 IFIT3 IFIT5 IFNA21 IFNGR1 IFRD1 IGF1 IGF2BP3 IGFBP1 IGFBP3 IGFBP6 IK IL10RA IL11RA IL12RB1 IL13RA1 IL13RA2 IL16 IL1B IL1R1 IL2RA IL33R IL3RA IL5RA IL6 IL7 IL7R ILF2 ILF3 IMPDH2 INHBA INHBB INPP5A INPP5K INPPL1 IP6K1 IQGAP1 IQGAP2 IRAK1 IRF1 IRF2 IRF3 ISCU ISG20 ITGA2B ITGA5 ITGA6 ITGA7 ITGA8 ITGAL ITGAM ITGB3BP ITGB4 ITPK1 ITPKA ITPKB ITPR1 ITPRID2 JADE3 JUNB JUND JUP KAT2A KAT6A KCNA5 KCNAB1 KCNC4 KCNJ15 KCNJ4 KCNJ5 KCNJ8 KCNK1 KDELR1 KDELR2 KDM5C KHK KIF11 KIF14 KIF23 KIF2A KLC1 KLF4 KLF5 KLF6 KLF9 KLHDC3 KPNA1 KPNA2 KRT10 KRT18 KRT19 KRT4 KRT6A KRT6C KRT8 KRT85 KRT86 LAD1 LAGE3 LAMA2 LAMA4 LAPTM5 LARS2 LCN2 LCP1 LDHA LDLR LDLRAD4 LEPROT LGALS1 LGALS3 LGALS3BP LGMN LHCGR LIG3 LILRA2 LIMK1 LIMK2 LIPA LIPE LIPF LMNA LMNB1 LMNB2 LMO1 LMO2 LMOD1 LOXL2 LPCAT3 LPL LPO LRP1 LRP2 LRRC14 LRRC32 LRRC41 LSP1 LSR LST1 LTA4H LTBP1 LTC4S LUM LYL1 LYZ MAB21L1 MAD1L1 MAD2L1 MAD2L1BP MAL MAN2C1 MANF MAOA MAOB MAP1B MAP2 MAP2K5 MAP3K12 MAP3K14 MAP3K8 MAP4 MAP4K5 MAP7 MAPK12 MAPK9 MAPRE2 MAPT MATN2 MB MBOAT7 MCAM MCL1 MCM2 MCM3 MCM4 MCM5 MCM6 MCM7 MDFI MDK MDM2 MDM4 MECOM MEF2A MEF2C MEIS1 MELK MEN1 MEOX2 METAP1 METTL1 MFAP4 MGAT3 MGP MGST1 MGST2 MIF MITF MLH1 MLH3 MME MMP1 MMP11 MMP12 MMP13 MMP14 MMP15 MMRN1 MN1 MNDA MORC3 MPG MPHOSPH9 MPO MPP1 MPP3 MRC1 MRE11 MRPL3 MRPS31 MS4A2 MSMB MSMO1 MSN MSR1 MST1R MT1A MT1E MT1X MT2A MTERF1 MTHFD2 MTMR11 MTMR6 MYB MYBL2 MYBPC2 MYCN MYD88 MYF6 MYH10 MYH11 MYH2 MYH7 MYH9 MYL4 MYL6 MYL9 MYLK MYO1E MYO7A MYOC MYOG MZF1 N4BP2L1 N4BP2L2 NAA10 NAAA NAB1 NAP1L1 NASP NBL1 NCAPD3 NCAPH2 NCF2 NCF4 NCKAP1L NCOA1 NCOA2 NDN NDST1 NDUFB7 NDUFS8 NDUFV3 NEDD9 NEFH NEFL NEK2 NET1 NEUROD2 NFATC1 NFE2L2 NFIB NFIL3 NFKB1 NFKBIA NFKBIB NFX1 NGFR NKG7 NME1 NMU NONO NOS3 NPAS2 NPC2 NPR1 NPR2 NPRL3 NPY NPY1R NQO1 NR1H3 NR2C1 NR2C2 NR2F6 NR3C1 NR3C2 NR4A1 NR4A2 NR4A3 NR6A1 NRGN NSMAF NTN3 NTRK2 NUMB NUP62 OAS1 OASL OAZ1 OGT OLFM1 OLR1 OMD ORC2 OS9 OSBP OSMR OSTF1 P2RX3 P2RY10 P2RY14 P4HA1 P4HB PABPC1 PAFAH1B1 PAFAH1B3 PAICS PAK1 PAK2 PALM PAPOLA PARP1 PAX2 PAX3 PAX6 PCCB PCDH11X PCDHGB7 PCLAF PCNA PCP4 PCSK6 PDC PDCD1 PDE1B PDE1C PDE2A PDE4B PDE4C PDE6C PDE6H PDGFA PDGFB PDGFRA PDGFRL PDIA5 PDIA6 PDK1 PDK3 PDK4 PDLIM1 PDXDC1 PEA15 PEBP1 PECAM1 PEX1 PEX13 PEX5 PFDN5 PFKFB1 PFKP PGAM1 PGC PGK1 PGM5 PHC2 PHKA1 PHLDA2 PHOX2B PIAS1 PIK3R1 PIK3R3 PIP5K1A PIP5K1B PITPNB PITX2 PKD2 PKLR PKM PKN2 PKP2 PLA2G1B PLA2G2A PLA2G5 PLAAT3 PLAG1 PLAGL1 PLAU PLEC PLEK PLK1 PLK4 PLN PLOD1 PLOD2 PLP2 PLPP3 PLS1 PLXNB3 PMAIP1 PMP22 PNO1 PNRC1 POLB POLD1 POLD3 POLR2F POLR2H POLR2J POLR3C POLR3D PON2 PPARG PPBP PPFIA1 PPIA PPIF PPIL2 PPM1F PPP1CB PPP1R10 PPP1R1A PPP2CB PPP2R1A PPP2R1B PPP2R2A PPP2R5A PPP2R5C PPP3CA PPP3CB PPP4C PPT1 PPY PRAME PRCP PRDM2 PRDX4 PRELP PRF1 PRKACA PRKAG1 PRKAR2A PRKCB PRKCH PRKD1 PRKDC PRL PRMT5 PRNP PROS1 PRR3 PRRC2A PRRX2 PRSS8 PSAP PSEN1 PSG3 PSG7 PSIP1 PSMB2 PSMB4 PSMB5 PSMB6 PSMD11 PSMD2 PSMD4 PSMD8 PSMD9 PSME3 PSME4 PSPH PTAFR PTGDS PTGER4 PTH1R PTHLH PTK2B PTK6 PTMS PTN PTOV1 PTPN1 PTPN14 PTPN2 PTPN3 PTPN4 PTPN5 PTPN6 PTPRB PTPRC PTPRF PTPRJ PTPRM PTPRO PTPRU PTS PTTG1IP PTX3 PUF60 PUM2 PURA PXDN PXN PYCR1 R3HDM1 RAB11A RAB1A RAB28 RAB2A RAB31 RAB32 RAB3B RAB5IF RABIF RAD52 RAE1 RAP1A RAPGEF3 RAPGEF5 RARA RARRES2 RASGRF1 RASSF2 RASSF7 RB1 RBBP5 RBL2 RBP1 RBP3 RBP4 RCAN1 RCAN2 RCVRN REEP5 REG3A RELA RELB RER1 RFC1 RFC2 RFC4 RFTN1 RFXAP RGR RGS2 RGS3 RGS7 RHEB RHOA RHOD RING1 RIPK1 RIT2 RNASE4 RNASEL RND3 RNF4 RNF5 RNPEP RNPS1 ROR1 RORA RORB RPA3 RPL11 RPL13 RPL21 RPL23 RPL32 RPL36AL RPL3L RPL9 RPLP0 RPN2 RPS11 RPS2 RPS23 RPS28 RPS29 RPS6KA1 RPS7 RPS8 RPS9 RRAD RRAGA RRAS RREB1 RRM2 RSU1 RTN1 RUNX1T1 RXRB RYR2 S100A11 S100A12 S100A3 S100A4 S100A8 S100P S1PR1 SAC3D1 SAT1 SATB1 SCARF1 SCG5 SCGB1A1 SCN2A SCN5A SCN7A SCNN1G SCRIB SDC1 SDC2 SDC4 SDCBP SDHA SDHC SDS SEC13 SEC14L1 SECISBP2L SECTM1 SELE SELENOP SELP SELPLG SEMA5A SEPHS2 SERINC3 SERPINA2 SERPINB6 SERPINB9 SERPING1 SERPINH1 SFN SFTPA1 SFTPA2 SFTPC SFXN3 SGCB SGCD SGCG SHC3 SHMT1 SHMT2 SIM2 SIRPA SIX1 SKI SKP2 SLA SLC11A1 SLC11A2 SLC12A1 SLC12A4 SLC12A5 SLC16A2 SLC18A2 SLC1A5 SLC1A6 SLC25A1 SLC26A2 SLC29A2 SLC2A1 SLC2A3 SLC2A5 SLC31A2 SLC35A1 SLC35A2 SLC35B1 SLC38A3 SLC5A2 SLC5A3 SLC6A3 SLC6A4 SLC6A8 SLC7A5 SLC8A1 SLCO2A1 SLPI SMAD6 SMAD7 SMARCA2 SMARCA4 SMARCC1 SMARCD3 SMC1A SMPDL3B SMR3B SNCA SND1 SNRK SNRNP70 SNRPB SNRPC SNRPD2 SNRPE SNTB2 SOD3 SORD SOX11 SOX3 SOX4 SP3 SPAG1 SPARCL1 SPI1 SPINK1 SPINT2 SPN SPOCK2 SPP1 SPR SPRR1A SPRR2D SPTAN1 SPTB SPTBN1 SRD5A1 SRF SRGN SRM SRPK1 SRPX SRSF5 SRSF7 SRY SSBP1 SSR1 SSR4 SSTR3 ST14 ST6GALNAC2 STAB1 STAC STAG1 STAT1 STAT5A STK3 STK38 STMN1 STOM STX16 STX1A STXBP3 SUOX SYMPK SYN2 TAF4B TAGLN TAL1 TARBP1 TARBP2 TBC1D31 TBCC TBX2 TCEA1 TCEAL1 TCF3 TCF4 TCN1 TCOF1 TDO2 TEAD1 TEK TFAP2A TFAP2C TFF1 TFPI TFRC TGFB2 TGFB3 TGFBR2 TGFBR3 TGIF1 THAP11 THBD THRA THY1 TIAM1 TIE1 TIMM17A TIMP3 TJP1 TJP2 TLE4 TLE5 TMBIM6 TMED10 TMED2 TMED9 TMEM131 TMOD1 TMPO TMSB4X TNFAIP3 TNFRSF1B TNFRSF25 TNFRSF9 TNFSF10 TNFSF4 TNNC1 TNNI2 TNP1 TOP2A TOP2B TP53BP1 TP53I11 TPBG TPM2 TPT1 TRAF1 TRAF4 TRAF5 TRAP1 TRIM22 TRIM28 TRIM31 TRIM38 TRIM40 TRIP11 TRIP13 TROAP TRPC1 TSC2 TSC22D1 TSHB TSNAX TSPAN7 TSPO TSPY1 TTC3 TTC9 TTK TTN TUBA1A TUBB TUBB3 TULP1 TWIST1 TXN TXNIP TYMS TYRP1 U2AF2 UBA1 UBA7 UBAP2L UBC UBE2C UCK2 UCP1 UGT2B15 UGT8 UQCRFS1 UQCRH URB2 USF2 USP14 USPL1 UVRAG VARS1 VASP VAT1 VDR VEGFA VEZF1 VHL VIL1 VIM VIPR1 VIPR2 VLDLR VPS72 VWF WAPL WASF3 WEE1 WFDC2 WIPF1 WNT1 WTAP WWP1 XBP1 XPC YARS1 YBX3 YIF1A YIPF6 YLPM1 YWHAZ ZBTB16 ZFP36 ZFP36L2 ZKSCAN8 ZMYM3 ZMYND11 ZNF136 ZNF146 ZNF165 ZNF185 ZNF212 ZNF239 ZNF32 ZNF35 ZNF592 ZNHIT3 ZYX

Column: 1756-0500-4-471-S5.XLS-sourceBatch660110-Lung_adenocarcinoma_stage_Beer_D_G_et_al
Caption: In the total of 7**5**  Additional file 5Table S4. 72 differentially expressed gene sets  Click here for file
Genes (1068): A2M AAMP ABCA3 ABCC1 ABCC8 ABL2 ABLIM1 ABO ACAP1 ACKR1 ACKR3 ACOT7 ACRV1 ACTL8 ACTN3 ACTR1A ACVR1B ACVRL1 ADAM11 ADAM9 ADCY1 ADCYAP1 ADD1 ADD2 ADGRE1 ADGRG2 ADH1B ADM ADORA2B ADRB3 AGER AGFG1 AGPAT1 AGPAT2 AHDC1 AKAP12 AKR1B1 AKT2 ALDH5A1 ALDOA ALPG ALPL ALPP AMBP AMELX AMHR2 AMT ANKRD1 ANKRD7 ANXA8L1 AOX1 AP3S1 APLNR APOC3 APOH AQP2 AQP4 ARAF ARCN1 ARF3 ARF6 ARHGAP25 ARHGAP45 ARHGAP5 ARHGEF1 ARHGEF16 ARHGEF7 ARID4A ARL1 ARL4D ARPC1B ARR3 ASGR2 ASIP ASMT ASNS ATP1A3 ATP2A1 ATP2B1 ATP2B2 ATP2B3 ATP4A ATP5F1C ATP5MC3 ATP5PB ATP6V0A1 ATP6V1A ATP6V1F ATRX AVPR1A AVPR1B AXL B2M B4GALNT1 B4GALT1 BAAT BAK1 BATF BBC3 BBS9 BCAM BCAT2 BCKDHA BCL2 BCL7A BCR BECN1 BET1 BMP5 BRD2 BST1 BTG2 BTN2A1 BTN2A2 C1D C1QBP CA7 CACNA1B CACNA1C CACNB3 CACNG1 CALCR CALCRL CAMK1 CAMLG CAP1 CARMIL1 CASC3 CASP4 CASP7 CAST CBFB CBX5 CCIN CCKBR CCL19 CCL21 CCL22 CCNB1 CCNE1 CCR5 CCR7 CCT3 CCT6A CD19 CD1C CD1E CD22 CD247 CD34 CD36 CD37 CD3D CD3E CD48 CD5 CD58 CD6 CD70 CD74 CD79A CD8B CD99 CDA CDC123 CDC27 CDH1 CDH5 CDH8 CDK13 CDKN2D CDKN3 CEACAM1 CEBPZ CELA2B CES2 CETN1 CFAP410 CFDP1 CFTR CHAF1A CHAF1B CHERP CHIT1 CHKB CHRM1 CIMAP1B CIRBP CITED1 CITED2 CKAP4 CKAP5 CKS1B CKS2 CLC CLCN7 CLCNKB CLEC10A CLP1 CLTCL1 CLU CNTN1 CNTNAP1 COL11A1 COL14A1 COL19A1 COL1A1 COL1A2 COL3A1 COL5A1 COL5A2 COL9A2 COMT COPB1 COPS5 COX10 COX5A COX6A2 COX6C COX7B CPA2 CPA3 CPE CR1 CR2 CRABP2 CREB1 CRHR1 CRK CRKL CRYGD CSDC2 CSF2RA CSH1 CSK CSN1S1 CSN2 CSNK1G2 CST3 CTH CTLA4 CTPS1 CTRC CTRL CTSH CTSL CXADR CXCL6 CXCR1 CXCR2 CYC1 CYCS CYP2C18 CYP2D6 CYP3A4 CYP4A11 CYP4B1 DAD1 DAG1 DARS1 DBP DBT DCAF8 DCT DCTN1 DDX10 DDX39A DEFB4A DHPS DHX34 DIO2 DKK3 DLAT DLGAP5 DLX2 DMC1 DMD DNAAF11 DNAH9 DNAJB4 DPM1 DPYSL2 DRD1 DST DTNA DTYMK DUSP2 DUSP3 DUSP5 DUSP7 DUSP8 DVL1 DYNLL1 EDEM1 EEF1A1 EGF EGR1 EGR3 EIF1 EIF2S1 EIF2S2 EIF4A1 EIF4A3 EIF4G1 EIF5 ELANE ELN ENO1 ENPP1 EP300 EPHA1 EPHB2 EPHB3 EPOR ERG ERH ESPL1 ESRRB ETV6 EZH1 EZR F11 F13B F9 FADD FAM120A FAM3C FAM53B FANCA FAP FAS FASLG FCGR2A FCGR3B FCGRT FCN1 FDX1 FEV FEZ2 FGF12 FGF7 FGFBP1 FGFR2 FGFR3 FGG FGR FLAD1 FLT3LG FN1 FOLH1 FOSB FOXF2 FOXG1 FOXM1 FOXN3 FOXO4 FST FUBP1 FUBP3 FUCA1 FURIN FUS FUT3 FUT6 FZD2 GABPB1 GABRR2 GAP43 GAPDH GAST GATA2 GATA4 GATD3 GBP2 GCLM GCM1 GCNT1 GDI2 GET3 GFAP GFER GFI1 GFPT1 GH2 GHR GHRHR GIT2 GJB2 GLRX GMPR GNA11 GNAI1 GNAT1 GNB3 GOLGB1 GPC3 GPC5 GPD1L GPI GPR18 GPR6 GPS1 GPSM2 GRIA4 GRIN2A GRIN2C GRK4 GRM4 GSR GSS GTF2E2 GTF3C1 GTPBP1 GYPE GZMK H1-10 H2AX H2AZ1 H2BC5 HAAO HAPLN1 HAS3 HBD HBQ1 HBZ HCCS HERC1 HEXA HIF1A HIVEP1 HLA-A HLA-DMB HLA-DOB HLA-DQB1 HLA-DRA HLA-DRB1 HLA-E HLF HMGB2 HMMR HMOX2 HNRNPA2B1 HNRNPC HNRNPD HNRNPL HOXA4 HOXA5 HOXC6 HPN HPRT1 HRAS HSPA1L HSPA4 HSPA9 HSPB2 HSPD1 HSPE1 HSPG2 HTR1B HTR1E HTR6 HTT IARS1 IBSP ICAM1 IDH1 IDS IFI16 IFI35 IFNA16 IFNA6 IFNGR2 IGFBP3 IGFBP5 IGLL5 IKZF1 IL1R1 IL2RG IL7R ILK INHBA INPP4B INSL4 INTS9 IP6K1 IQGAP2 IRX4 ITGA1 ITGA9 ITGAL ITGAX ITIH1 ITK ITSN2 JAK3 JCHAIN JUN JUND JUP KAT2B KAT6A KCNA4 KCNA5 KCNJ15 KCNJ4 KCNMA1 KDSR KEL KIF14 KIF1A KIF22 KIF23 KIF2A KISS1 KLHDC3 KLK1 KLK7 KLRK1 KMT2C KNTC1 KPNA2 KPNA5 KRT4 KRT6A KRT6C KRT81 KRT86 KTN1 KYNU L1CAM LALBA LAMB1 LAMC2 LAMP1 LAMP2 LARP4B LCK LCN1 LDHA LDHB LDLRAD4 LGALS4 LGALS8 LGALS9 LIFR LIG4 LILRA2 LIMK2 LIPE LITAF LLGL1 LMAN2 LOXL2 LPAR1 LPCAT3 LRP2 LRRC23 LSS LTBP2 LTBR LTC4S LUZP2 LYL1 MADD MAF MAGEA12 MAGEA4 MAL MAP1A MAP2K1 MAP2K5 MAP3K14 MAP3K3 MAP4K5 MAPK11 MAPK1IP1L MAPKAPK2 MAPT MAT1A MATK MBP MCAM MCFD2 MCM3 MCM6 ME3 MECOM MED12 MELK MEOX2 MFAP4 MFGE8 MGAT5 MGLL MGMT MGP MGST1 MGST2 MIA2 MKI67 MLANA MLF2 MLH1 MLN MMP15 MMP19 MN1 MNT MNX1 MORC3 MPG MPO MPZ MRPS21 MS4A1 MS4A2 MSH3 MSMO1 MST1R MSX1 MSX2 MT1A MT3 MTHFD1 MTHFD2 MTIF2 MVK MYBPC1 MYBPC2 MYC MYH10 MYH7 MYL4 MYL5 MYOC NAGLU NAMPT NCBP1 NCOA1 NCOA6 NDST1 NDUFA9 NDUFS8 NEDD9 NEK9 NELFE NELL2 NEO1 NEUROD2 NEUROG1 NFE2 NFIC NFIL3 NFYC NHLH2 NID1 NID2 NKX2-5 NMB NME1 NME4 NMI NMT1 NOP14 NOS1 NOVA1 NPAS1 NPAS2 NPC2 NPR2 NQO2 NR0B1 NR0B2 NR2C1 NR2C2 NR4A1 NT5C2 NTRK2 NUP153 NUP188 OAZ1 OLFM1 P2RX5 PABPC1 PAFAH2 PAICS PALM PAX2 PAX8 PCDH11X PCLAF PCMT1 PCNA PCSK2 PCSK5 PCSK7 PCYT1A PDAP1 PDE7A PDHX PDIA6 PDK2 PDLIM1 PDLIM7 PDXK PENK PEX6 PFKP PGD PGK1 PHKA2 PHKG2 PIAS1 PIGR PIK3R3 PIK3R4 PIM1 PIM2 PIN1 PIP5K1A PKD1 PKD2 PLA2G7 PLAU PLAUR PLCB2 PLCD1 PLCG2 PLD3 PLG PLIN2 PLK3 PLP2 PLXNB1 PMAIP1 PML PMP22 PNP PNPLA4 POLD1 POLR2A POLR2J POSTN POU2F2 PPIF PPIL2 PPM1F PPOX PPP1R10 PPP1R8 PPP2R5C PPT2 PRDM2 PRDX4 PRELP PREP PRG2 PRKACA PRKAR1A PRKCB PRKCD PRKCE PRKDC PRMT2 PRNP PRPS1 PRRT1 PRUNE2 PSEN1 PSG7 PSMA2 PSMA3 PSMA4 PSMA5 PSMB5 PSMB7 PSMD14 PSMD5 PSME2 PSME3 PTCH1 PTCRA PTGDS PTGER3 PTGES3 PTGR1 PTP4A2 PTPN12 PTPN21 PTPN6 PTPRH PTPRN PTPRS PTPRU PTX3 PUM3 PYGL PYY QTGAL RAB27A RAB31 RAB35 RAB5IF RAB6A RABGGTA RAD21 RAD23B RAD54L RAPGEF3 RAPSN RARS1 RASA1 RB1 RBM25 RBM3 RBM38 RBMX RBP3 RBPMS RCAN1 RCOR1 RDX RECQL REEP5 REG1A RELA RFC2 RFC5 RFTN1 RGN RGS2 RGS7 RHD RHEB RHOA RHOH RIT1 RNASE1 RND3 RNF113A RNF144A RNF5 RORC RPL14 RPL36AL RPLP1 RPP38 RPS23 RPS6KA2 RPS6KB1 RPS8 RRM1 RRP1B RSU1 RTCA RUBCN RUNX1 RUNX3 S100A10 S100A11 S100A2 S100A9 SAT1 SCAMP1 SCN2A SCTR SDC1 SDC4 SELENBP1 SELENOW SELP SEMA3C SERPINA2 SERPINB1 SERPINB10 SERPIND1 SF3A1 SF3B3 SFTPA1 SFTPB SFTPC SGCD SH3BGR SH3BP2 SIAH1 SIGMAR1 SIM2 SIRPB1 SLBP SLC10A3 SLC11A1 SLC15A2 SLC16A2 SLC17A2 SLC17A4 SLC18A3 SLC20A1 SLC25A13 SLC2A1 SLC2A4 SLC30A3 SLC35D1 SLC38A3 SLC3A2 SLC6A12 SLC6A3 SLC7A5 SLC8A1 SLC9A1 SLCO1A2 SMAD5 SMARCD1 SMPD1 SMPDL3A SNAPC2 SNCB SNRNP27 SNRNP70 SNRPA1 SNRPC SNRPF SNRPG SOD2 SORL1 SOX9 SP110 SPEG SPG7 SPIB SPN SPP1 SPRR2D SPTA1 SREBF2 SRRD SSBP1 SSTR3 SSTR4 SSTR5 STC1 STIL STT3A STX1A SULT1E1 SUMO1 SUMO2 SUSD6 SYMPK SYN1 SYPL1 TACR3 TAF1 TAF1B TAGLN2 TARS1 TBC1D22A TBC1D5 TBX2 TBXA2R TCL1A TEAD4 TEF TERT TFAM TFDP2 TGFB3 TGFBI TGIF1 TGM1 TGM3 THBS1 THRA TIMM44 TK1 TM9SF4 TMED2 TMEM94 TMSB10 TMSB4X TNFAIP6 TNFRSF14 TNFRSF17 TNFRSF1A TNK2 TNNC1 TNNT2 TNPO1 TOP2A TOP2B TOP3B TP53I11 TPM2 TPM3 TRAF1 TRAF3 TRAF4 TRIM15 TRIP12 TSC22D3 TSFM TSN TTK TTR TTYH2 TWIST1 TXN TXN2 TXNDC9 TXNRD1 TYMS U2AF2 UBA1 UBA7 UBB UBE2A UBE2G1 UBE2K UBE2N UBE2S UBE2V2 UBL4A UCHL3 UFD1 UFM1 UGP2 UGT2B15 UPK1A USF1 USP11 USP13 USPL1 VAMP1 VAV1 VCAN VDAC1 VDAC2 VEGFA VEGFC VIPR1 VRK2 VWF WAS WFDC2 WIPF1 WNT2 WWP2 XAF1 XRCC1 YBX3 YJU2B YWHAE ZBTB35 ZBTB48 ZFHX3 ZNF132 ZNF133 ZNF135 ZNF165 ZNF197 ZNF211 ZNF22 ZNF24 ZNF266 ZNF35 ZNF37A ZNF592 ZNF91 ZXDA
